Paper: PMC12482451
Gene lists read by software from the paper's tables and supplementary files (Rummagene). Names were converted to human gene symbols, whatever the organism studied; row order is not kept.

Column: 42238_2025_Article_333.nxml-Table_1-Gene; 42238_2025_Article_333.nxml-Table_3-Gene
Genes (5): CNR1, CYP2C9, ABCB1, CYP2C19, CNR2
